Gene lists read by software from the paper's tables and supplementary files (Rummagene). Names were converted to human gene symbols, whatever the organism studied; row order is not kept.

Genes (272): DNMBP, DPYD, HECTD3, SLC66A3, SYT1, RAB26, DST, WNT10A, PITPNM2, MCHR1, ABCB8, LIFR, CAPS, LZTS1, CELF6, TNNI3, SNN, NGFR, SLC35F3, CABLES1, KCNAB3, RAB27B, KLK10, SLC2A12, TPM3, MMP11, PRKAR2B, HKDC1, JRK, CCL5, ZNF223, TTC7A, ALG6, TTLL11, SCG2, GABRD, SPRY1, SEPTIN5, LRP4, GSTA4, GNB3, TCF7L1, MRTFB, RGS5, AAAS, RAB36, IL13RA1, KANK4, BACH2, BIK, HIVEP2, UACA, DLG3, AKR1E2, CRACR2A, NIPAL3, CX3CL1, PGAP1, STAT5A, PLEKHG3, DAAM1, MPP2, ATP2B4, CARHSP1, GPR162, TMEM67, GRM4, PBLD, CRISPLD2, CMTM4, TBC1D9, TCF7, PRND, MACIR, ABCA4, CCM2L, PCYOX1L, GRIP2, IFI27, TRIM52, NT5E, GAS2L1, PRG2, PODXL, TNFRSF6B, KCNE1, ZNF143, NAPA, ADORA1, TTYH2, FZD4, CSF2RA, SNX10, CALB2, MGLL, FKBP7, PPARGC1B, DNAH5, LANCL1, TAF5, CYP4X1, SHROOM3, B3GNT4, HOXB6, TNFRSF1B, KMT5C, MATN2, RPA4, ADAMTSL4, ADAMTS4, NTN1, ZNF540, ANO6, ZNF404, MAP3K20, CHST10, TRMT2A, KCNJ12, SPICE1, MYO1E, CAVIN2, ZNF230, PBX4, LDHA, TMC7, TMLHE, GCNT1, OMA1, FERMT1, TMEM145, CGB1, STK17A, CD24, RAP2B, NPHS1, ORMDL3, TMPRSS9, CEACAM1, MBP, RASSF2, DPH6, NPAS2, SLC18B1, HABP4, ABHD1, CTSB, PRKCH, RSPH1, NRIP1, ELMO3, TBC1D4, CPAP, TSPAN15, ZNF547, HIVEP3, GAS1, SULT1A1, AP1S3, IL10RB, GFUS, PDE10A, KDM6B, GALNT10, SYTL1, PTPRG, MYO10, RDM1, IFT81, RFTN1, TUBB3, SULT1A4, SLC43A2, SLC45A3, BRINP3, ARHGAP22, KCNG3, KCNQ2, ANK1, PNPLA3, FOSB, MALL, RSPH9, TMC6, FGD6, SOX9, BMF, COP1, RIMKLA, ST6GAL1, LMF2, SOCS6, PCDH1, SLC20A1, ARHGDIG, WWTR1, APBA2, POMT2, OSR1, KCNK12, TTLL12, GNAZ, TXNIP, SYNGAP1, BNC2, SFRP1, MADCAM1, MEST, RHBDF2, MARVELD2, DUSP26, AKAP7, TFDP2, FKBPL, GJB2, ACKR3, HESX1, EPS8, MPHOSPH6, KIF13A, SLC16A14, IFIT5, FOS, RAB31, PTX3, NANOG, TNFRSF10C, STEAP3, WDR24, NFKBID, TGFB3, ABCA7, F2R, MAML2, KLK7, SLC38A4, BCHE, B3GNT5, ZFP64, HERC5, HOXB2, CADM2, KRT15, RECQL4, PLAU, CALCRL, STIMATE, OXTR, FGF1, CYP2U1, PPP1R3E, HERC6, RSAD2, STARD9, BAMBI, VXN, RIGI, SLC38A6, SOX4, CAMK1G, MGAT5B, PALLD, AP4B1, TSPAN9, APC2, GPRC5A, SLC27A1, PLAG1, YIF1B, ZNF674, FLT3LG, PORCN, SULT1A2
Column: 12906_2018_2385_MOESM5_ESM.xls-AgE_MIA_only_fold4_sig_GO_panth-Unnamed_1
Caption: cell responded differently; in detail, MIA PaCa-2 showed marked G2 arrest and apoptosis; PCI 3**5**  Table S5–1. GO Biological Process annotations for genes altered only in MIA PaCa-2 by AbE treatment. Table S5–2. GO Biological Process annotations for genes altered only in PCI-35 by AbE treatment. Table S5–3. GO Biological Process annotations for genes altered only in PK-8 by AbE treatment. (XLS 996 kb)

Genes (342): AXL, IL7, PSG11, STIL, POFUT4, ECM1, SECTM1, RFLNA, COL13A1, SUN3, SLC33A1, NTSR1, ALPP, CSF2, FILIP1L, MGP, IL36B, SLC35C1, IGFBP3, PPARA, JPH2, MFAP5, MACO1, P4HA2, CRIP1, DEPDC7, PKIB, PRKCE, GALNT2, TNC, PPP2R2B, CDK20, KRTAP2-4, ARSK, HSD3B1, PAPPA2, FTHL17, ACOXL, BDNF, NEK7, SLFN11, FRY, ST6GALNAC5, CEMP1, CTHRC1, SASH1, CXCL3, CBR3, STC1, MUC1, PSG1, AASS, BPIFB2, ICAM2, RRS1, PRR16, SULF2, ANO2, GCLC, PSG6, TLE2, GALNT12, ANKRD1, ITGA5, HEY1, MOV10L1, DNAH12, PSG3, P2RY6, TESMIN, ACVR1C, GSDMC, IL18, DAW1, FOXO1, SIRT4, BMP5, POLR1E, HILPDA, KISS1, RAP1GAP2, KCNIP4, H2BC15, ZNF385D, LMLN, UPRT, KCNE4, KYNU, CLEC2B, CALB1, STAT1, CXCL2, UBD, KRT5, SV2B, CRIM1, ENG, RGS3, LDHB, UBASH3B, ST6GALNAC1, FAM234B, NFKBIA, LHX9, HYAL1, RGCC, CLMP, PADI3, CD83, GPR65, C1QB, HLA-DPA1, CA2, DNAJC28, HSD17B2, CTNS, KCNS3, RECK, C8G, UBE2S, RILP, MSTO1, FOLR1, SLC17A5, PXDN, PIWIL2, LETM2, GCNA, PPL, PSG2, TNNC1, IL18R1, ITGB3BP, MB, CGA, TTYH1, ITGBL1, MACC1, ELFN2, RAMP1, SLC43A3, EOMES, HAUS5, TFF1, CLIC5, FOXA1, ACP5, PLA2G7, ATP7B, MAP1B, KAZALD1, VASN, RTN4R, AMZ1, SLC39A7, CCND2, RAB3B, FBXW10, PHF19, DMRT1, H4C4, IRAK3, CACNG4, WDR76, ANGPTL4, SCD5, ADCY3, ITPKA, ZC3H12C, CACNG6, RNF112, F3, SDCBP, CPEB2, CHD5, EDIL3, MIA, PADI2, IL1RN, CLCN6, KCNF1, SYTL3, EFNB1, SLC31A2, DNER, FBXO33, PRDM12, ADAMTS6, ARHGAP31, DUSP2, GMPPA, SDF2L1, NFIA, MAST4, HOMER2, ARHGDIB, LCP1, EPS8L1, DEFB103A, RSPO3, SUSD2, TUBB2B, LRRC4C, AMDHD1, HMOX1, VNN1, GAB3, CDA, PDE7B, HTR1D, SLC22A13, PDE8B, IGFBP7, PLEKHF1, SMC4, CLIC3, RTP4, GLIPR2, SEC61A1, CCN2, HLA-DPB1, DNAAF19, ZFPM2, SLC23A3, CGREF1, PCDH9, SNAI3, RCSD1, PDE4B, COL7A1, CSMD3, DLK2, SLC27A2, CRYBA2, CYTH3, AQP11, PSG7, IL2RB, RAB38, PRRT2, ASAP1, GEM, CCN1, KANK1, HMGB2, TMTC2, KLHL21, PADI1, PTAFR, PCDHA11, IL18RAP, POPDC3, WNT5B, SACK1B, PROM2, ABI2, ALOX5AP, GALM, CH25H, FKBP10, LAMA1, MNS1, GBP2, CD274, GBE1, IGSF9, ANPEP, WNT3A, KRT6B, ZNF114, COL4A3, RRAGD, SHC3, SLCO4A1, TEAD1, KRT83, PAEP, RFX2, FSTL1, SLC52A1, VLDLR, SLCO2A1, MYRFL, MAPK4, SEC11C, KCNJ2, CRIP2, KLRC3, STEAP4, ODAPH, EPB41L3, IL20, RBPMS, DNAH11, WDR81, CYP39A1, PFKFB4, SYT7, NID1, UGDH, SSUH2, RAP1GAP, MAFB, ZFHX2, BMP2, RCAN2, ATP2B1, TLR2, FLOT1, ATP6V1G3, COL8A1, DENND2A, KLRC2, CTNNAL1, IL2RG, TMOD1, RAPGEF5, SHISA2, DAGLA, CXCR4, MAP1LC3A, KLRC4, ANKRD2, IER3, SULT2B1, WNT11, IL13RA2, EHF, KITLG, SOAT2, CYP24A1, FTMT, SH3PXD2A, BCL2A1, VIPR1, PAX8, SPINK4, UNC93B1, SPRR1B, KRT81, AKR1C3, MCEE
Column: 12906_2018_2385_MOESM5_ESM.xls-AgE_PCI_only_fold4_sig_GO_panth-Unnamed_1

Genes (842): EVI5, FANCA, GSDMA, JSRP1, ITGA6, CENPQ, AKR1B10, TFF3, PCYOX1, ATP1B1, MCM4, DPP7, HOXA2, NRG2, PIGX, SLC19A1, DIMT1, DMBX1, MLPH, RIOK3, GLRB, GORAB, LIG4, FMNL1, SSB, SHMT1, GGH, KLHL23, SUV39H1, NEK10, GPX2, ANP32A, TRIB1, GPATCH4, GSTK1, PRRX2, VILL, ABHD5, ARHGAP23, SPSB2, SLAMF7, PMEPA1, ABCC1, FLOT2, BDKRB1, TNKS, DYNAP, ZFYVE28, EMP3, MOSPD2, VWA1, ZSWIM6, MAFG, HK2, POLR3D, TTC27, H2AC7, DYNLRB2, RAB33B, ARRDC3, MACROH2A2, TBCD, LYAR, DYSF, SH3BGRL, LURAP1L, CCR1, CYTH2, TACC1, APOBEC3F, TNRC6C, GORASP2, CDH3, KHDC4, CARD11, EVI2B, DDX59, LCK, RIC8B, NBEA, POP1, NNT, RWDD2B, ADAM15, RNF8, RAB33A, TJP1, FUCA2, PCSK9, SYNE4, PHF1, HAL, CAMK1D, SLFN5, EHHADH, RBP4, OPTN, TRIM29, GEMIN4, SYT12, ACTA2, KLHL24, DMPK, CKMT2, RPSA, IKZF5, LMNA, GRB14, C1R, EFNA5, CSK, DCP1B, RFX7, NECTIN3, ASB13, PON2, HCST, EXOG, MCM2, MTUS1, CFAP418, LRIF1, NRCAM, CPZ, MTMR6, KHNYN, CDKN2C, MEGF6, TIMP4, PLA2G10, CTPS2, MEIS1, PTPRU, FAAP24, SYNGR3, PLCE1, LMTK1, RAB29, NCLN, STK40, AGR2, TBC1D1, MTBP, KLF4, GOLT1A, STK10, PYGL, THAP9, CASP1, LYPD6, MOSPD1, SLC31A1, FAM161B, PRKCQ, CSGALNACT2, SETX, TSPAN6, TMOD2, NUP155, SAMD9L, TXNDC16, TMEM107, DUSP5, OSBP2, HPS1, KLHDC7B, SPATA4, TMEM106B, IFI16, AGTPBP1, TMEM47, GRB10, PSMB8, EPB41L2, FKBP4, ISL1, SLC12A4, DNTTIP1, BANK1, SGTB, GALNT6, H2AC20, CPNE7, TRMT10A, PREX1, SMAP1, FOXD2, NUAK1, BYSL, ABCA12, POLR2L, IRF7, PMP22, HMGA2, CYP4F12, ZNF433, FAM110C, ATP6V0A2, CHEK2, POU2F2, LZTS2, TRIB2, RARRES1, CMKLR2, CREB5, METAP1D, UNC119, B3GALNT1, CFB, KRT4, RITA1, LAPTM4B, GLDC, DMRT2, MPP3, TEF, ISCA1, AKNA, KCNH2, KLHL29, ITGAE, SCLT1, RABL2A, IFI30, CRTAP, DHCR24, ABCA1, RNLS, ZNF124, ZNF485, LIMD1, HPDL, CAMLG, SPRY4, ZNF438, LMNB2, EBF3, CRMP1, ADAP2, LY75, WFDC2, POLR3K, MICAL1, RNF39, EIF2AK2, ENTPD3, OXCT2, SLC12A5, NREP, CPQ, FBXO8, GRTP1, VWCE, KCTD3, SLC44A4, NTNG2, MAMLD1, PDCD1, SCPEP1, ZNF607, CXXC5, GOLGA2, BMPR1A, PALM, PPIH, ZNF274, SLC45A4, SNRPF, SMARCA4, AKAP12, ANXA6, FEM1B, NEDD1, ALPK1, YRDC, GPR132, SPIDR, WARS1, NUP210, GSTM3, MECOM, ZNF165, GMPPB, HYOU1, SLC27A3, CDK2AP2, TIMM8B, ANKRD50, RTN4IP1, HMBOX1, UTP4, VIP, SYT8, DUOX1, PHGDH, ZNF704, ODAM, EMP2, MUC20, DOCK11, APOL2, CITED2, TULP3, ETV7, PIWIL1, BAHCC1, EPHX1, DZIP1L, PLEKHG4, RACGAP1, MCC, BEST1, NUP205, UBE2J1, CDK18, STX3, PLAT, SLC15A2, ARL5B, SNAP23, OTUD1, ATP6V0E2, ALG10B, HMGB3, ZNF529, CKS1B, ALDH3A2, GABBR2, RAB22A, GABARAPL1, FRRS1, GEMIN6, ALG11, L3MBTL3, ANTXR2, GATM, NRBF2, HPRT1, HSD11B1, AKAP1, RAB6A, HDGF, CALCOCO2, MPP1, DIXDC1, TAGLN2, EPDR1, CKLF, AKAP17A, CSE1L, ACAD11, GDPD3, CLK1, PTPRS, RDH10, MRAS, TYRO3, LGALS7, TMEM41B, TMEM109, PHLDA3, NMT2, ATIC, LARP6, MPZL2, GYG2, DNAJC1, ABCA5, ECHDC3, CCNDBP1, JMY, GCC2, TBC1D10C, KIFAP3, FOXRED2, LGMN, ICA1, LPXN, SLC33A2, P2RY2, DMGDH, SLC9D1, CHIC2, GFI1, EVA1A, PPIL6, HSPA13, EMILIN2, ARFGAP3, ATP6V1G2, GRHL2, PIP4K2B, MDH1B, GDF11, TIPARP, TRIP13, RFC4, SHROOM2, ATP5MC1, PEAR1, FREM3, SUV39H2, CCL15, NEK1, BEND5, SPR, SNX9, NEU1, GTPBP2, CTSD, CIAO2A, RPA1, ACVR1, FBXO25, RRP1, CASP6, MRPS25, TNFAIP1, FKBP14, WSB1, DAPP1, HSPB1, SEMA3F, CDH13, GPD1L, S100A8, VSNL1, SLC37A2, ESPNL, DERL3, ANO9, LPAR5, PYCARD, PEBP1, TLR5, QPRT, NPFF, PRPH2, BHLHE41, RMI1, ITGA1, MMP2, LCAT, RIPK1, TCEAL5, CTSK, B3GAT2, MTHFD1, LRAT, PABPC1L, STAT2, MRPL24, BCOR, BMERB1, AMPD3, XYLT2, TOMM40L, INSR, SYNM, SEC16A, PSMA4, C9orf40, TMEM125, DCLRE1B, REPS2, CYP20A1, DBF4, VMP1, YJU2B, KIRREL2, DYRK4, SMOC2, LRIG3, PLK3, HOXA7, JOSD1, ZNF33A, RPS6KA1, UTRN, CSRNP2, SLC25A10, GZF1, PRIM2, CDH6, PIGU, S1PR5, SPEG, STX5, SPHK1, SHCBP1, HYAL4, TRIM31, HOXA13, FANCG, KCNK1, NDEL1, CYTH1, CHDH, IL20RA, MMP28, ACSL5, RBPMS2, SLC44A3, DUSP1, TSPAN1, HEMK1, NETO2, ZNF550, GCK, ZNF93, PPT1, MAFF, DLEC1, PLCD1, NASP, PCOLCE2, CCDC86, NDRG2, CEP152, CEP250, MEX3C, TXNRD1, NR2F1, SLC30A7, ZNF664, TP53INP2, PELI2, MRPL12, ARHGEF10, VPS9D1, CCSER2, KCNJ15, GUCY1A1, SPRY2, ELOVL6, GALNT11, IFRD1, RASGRP1, MGST2, LRRC34, CYB5A, RAB6C, VAV3, RASSF1, DHFR, ZNF598, NRM, POLD4, DBI, WDR4, ATP2C2, SIX1, PA2G4, IL6ST, AHI1, SRC, RORB, TMEM190, SMAD6, DBF4B, ZNF107, ZNF532, NEIL2, UST, LAMP3, MYL9, SERPING1, DTX4, STAM, H2AX, PRMT6, BET1, ORC1, DDB2, PLS1, MARCKSL1, MX1, CHST15, ARHGEF25, YPEL3, PRSS12, DEF6, RBKS, SULT1C2, MCM8, LSM6, CDKL5, CNGA1, CIBAR1, CXCL6, CDKN1C, GBA1, SLC35B3, P2RX5, LAT2, APBB3, SLIRP, MRPL16, TCEAL3, CP, NAXE, TSPAN8, MT1H, TESK1, MPO, PIGZ, SEC23IP, EI24, CHID1, OSBP, KIAA0319, CCDC78, DCXR, COQ3, COPG1, DYRK2, MED8, ZBTB21, CREM, IL1B, EFNB3, WWOX, GJB6, PPP1R9A, SUPT16H, CTH, CD99L2, KLHDC8B, POLA2, GLI3, FN3KRP, UGT1A8, S100A9, RSU1, NECTIN1, APOC1, TCEAL6, LEFTY1, FXN, MYO5A, GALNT1, LAMA5, MCTP1, CCDC28B, BID, LSP1, NAE1, ITSN1, MT1X, MGMT, GSTM5, MYO9A, RAPH1, CTSZ, GAS2L3, ZNF589, SALL2, TUBGCP4, LXN, SNRNP25, PYDC1, BTG1, SPAG9, SLC26A9, CLK4, QPCTL, SNX21, FCGRT, TYSND1, PDE7A, TGFBR3, CCT6B, CCRL2, SEC22B, PLCG1, LPIN2, FGF12, SNAI1, CHD1L, ADAM23, ABTB1, FANCM, BNIP3, PLPP3, WDR45, MYO5B, NUDT13, TSPAN14, FASN, ABLIM3, YPEL5, PCDH7, RARG, PICK1, LGALS3BP, CLDN3, RRAS, ZNF69, STXBP5, GEMIN5, SIM2, ORC6, TWNK, PROZ, EEF1AKMT1, DMP1, FYN, CASP7, TRPC1, ACOT7, NIT2, KCNQ1, CHD3, SLC13A3, ARL4A, CKAP5, ADAM19, DCPS, PLXNA1, FABP6, SH3RF2, TGFB1I1, CATSPER1, LRFN4, SLC25A12, TINAGL1, RELB, XPO1, SOD1, GREB1L, PRKCD, SLC39A13, MCFD2, GMNN, TCN1, GPLD1, TRIM4, HOXB9, CAPN15, KAT2A, LY96, GAL3ST1, MMEL1, LLGL2, ELOVL4, TGFBRAP1, COPZ2, FZD5, HDHD5, PIGK, ANXA8, POGLUT3, IGSF3, ZDHHC12, GSTM1, FTL, DDIT3, DENND4A, PPP1R15A, SCEL, MT1G, SNAP25, LACTB, C1QBP, ACACA, DSC3, SESTD1, MIS18BP1, ADGRB1, RFX5, GALT, KCNAB2, CYP26B1, VSTM2L, MAX, TRIM39, DNAAF11, SMARCD2, USP46, JPT1, DLL1, GCHFR, DPY19L3, SLC16A6, TSTD2, BAG5, SNRK, PLAGL1, RNF128, RAPGEF1, TICAM2, TERF2IP, AHRR, PLXND1, SH3GL2, ARSJ, BARX2, AOPEP, GNMT, ASMT, CALHM2, CD320, SYTL2, PRXL2A, TENM2, HMGN3, CEP76, RPIA, EFS, SLC39A4, IL17RB, POFUT1, CLTRN, PALM2AKAP2, P2RX1, EPHB6, MT1B, IRS2, IFNAR2, CAMP, PRDX2, DAB2, ALDH3A1, LZTFL1, NAT14, AVIL, KLF13, HEXB, TNFSF18, NECAP1, ATXN1, SERPINA3, SLC22A15, AQP3, NFIL3, MR1, PRPS2, NAPG, GPSM1, PPP1R1B, NDUFAF6, ST8SIA4
Column: 12906_2018_2385_MOESM5_ESM.xls-AgE_PK8_only_fold4_sig_GO_panth-Unnamed_1

Genes (6): BUB1B, BUB1, CENPF, PLK1, AURKB, KNL1
Column: 12906_2018_2385_MOESM3_ESM.xls-pantherGeneList_spindle_checkpo-Unnamed_1
Caption: microarray results were deposited at the Gene Expression Omnibus (https://www.ncbi.nlm.nih.gov/geo/) under the accession number GSE89**3**  Tables S3. Genes significantly overrepresented by PANTHER Overrepresentation Test based on Gene Ontology (GO) data. (XLS 108 kb)

Genes (21): KNL1, CDC20, BUB1, CENPF, NDC80, CENPA, INCENP, NCAPG, CENPE, CENPI, SPC24, NCAPH, CCNB2, SPC25, PLK1, BUB1B, CDCA8, AURKB, NUF2, CENPU, ZWINT
Column: 12906_2018_2385_MOESM3_ESM.xls-pantherGeneList_mitotic_prometa-Unnamed_1

Genes (6): CENPW, CENPI, CENPU, OIP5, KNL1, CENPA
Column: 12906_2018_2385_MOESM3_ESM.xls-pantherGeneList_CENP-A_containi-Unnamed_1

Genes (7): STMN1, KIF20A, ANK3, CENPA, PLK1, ANLN, KIF4A
Column: 12906_2018_2385_MOESM3_ESM.xls-pantherGeneList_mitotic_cytokin-Unnamed_1

Genes (6): PLK1, CCNA2, NEK11, FOXO4, BRSK1, FANCI
Column: 12906_2018_2385_MOESM3_ESM.xls-pantherGeneList_G2_DNA_damage_c-Unnamed_1

Genes (20): SPC25, NUF2, CENPA, BUB1, CDCA8, ZWINT, KNL1, CENPU, SPC24, CENPF, BUB1B, CENPE, HASPIN, AURKB, INCENP, CENPI, DSCC1, CDC20, PLK1, NDC80
Column: 12906_2018_2385_MOESM3_ESM.xls-pantherGeneList_sister_chromati-Unnamed_1

Genes (8): PLK1, BUB1, CENPF, BUB1B, DLGAP5, NDC80, CENPE, UBE2C
Column: 12906_2018_2385_MOESM3_ESM.xls-pantherGeneList_regulation_of_m-Unnamed_1

Genes (15): PLK1, ZWINT, KIF14, HASPIN, DSCC1, CENPA, DLGAP5, CDCA8, CENPE, AURKB, NCAPG, KIF4A, PSRC1, NDC80, NCAPH
Column: 12906_2018_2385_MOESM3_ESM.xls-pantherGeneList_mitotic_sister-Unnamed_1

Genes (7): CCNA2, CCND1, CENPF, FANCI, CDC7, FOXO4, KIF14
Column: 12906_2018_2385_MOESM3_ESM.xls-pantherGeneList_regulation_of_G-Unnamed_1

Genes (20): INCENP, PLK1, SPC24, ZWINT, PTTG1, BUB1B, CENPU, CDC20, NUF2, CENPI, KNL1, SPC25, CENPA, BUB1, CENPF, UBE2C, CDCA8, NDC80, CENPE, AURKB
Column: 12906_2018_2385_MOESM3_ESM.xls-pantherGeneList_mitotic_anaphas-Unnamed_1

Genes (9): NDC80, KIF14, CENPE, CENPF, UBE2B, PSRC1, DLGAP5, SACK1D, CDCA8
Column: 12906_2018_2385_MOESM3_ESM.xls-pantherGeneList_establishment_o-Unnamed_1

Genes (11): PLK1, FANCI, BUB1B, CCNA2, CCND1, CENPF, FOXO4, BUB1, ZWINT, GTSE1, NEK11
Column: 12906_2018_2385_MOESM3_ESM.xls-pantherGeneList_mitotic_cell_cy-Unnamed_1

Genes (10): BUB1, CCND1, FANCI, FOXO4, KANK2, BUB1B, PLK1, CENPF, GTSE1, CCNA2
Column: 12906_2018_2385_MOESM3_ESM.xls-pantherGeneList_negative_regula-Unnamed_1

Genes (14): UBE2C, KIF14, PPP2R5B, GTSE1, NDC80, AURKB, SACK1D, CDC7, FOXO4, CCND1, CIT, UBE2B, E2F8, DLGAP5
Column: 12906_2018_2385_MOESM3_ESM.xls-pantherGeneList_positive_regula-Unnamed_1

Genes (191): CXCL1, NCF2, MAGEH1, COTL1, KLK6, IFIT3, ACSS1, ADAT2, CENPI, GTSE1, NCAPG2, OIP5, RAPGEF3, COG3, FKBP5, E2F8, SACK1D, CMTM7, EIF2AK3, GADD45G, FANCD2, GLRX, PPFIA3, IL32, ZWINT, SPTBN5, TMEM88, TGM2, STMN1, APBA3, GOSR2, PBK, TPRG1L, CIT, RAD51AP1, SPDYA, CITED1, DHDDS, KLC4, NOD2, YIPF2, CPE, PCLAF, MCM10, ITGB4, CREB3, MATN1, HMMR, NDC80, DNAJB2, GFPT2, ANK3, BBS9, GK, UHRF1, DERL1, TUT1, LMNB1, CENPE, CAV2, HES2, PDSS1, TARS3, KNL1, UNC13A, ASPM, CCNB2, NR4A3, CCNA2, ZNF10, SORD, SLC1A1, PPP2R5B, CEP68, LGR4, SCARB1, DSCC1, PLAAT4, ARF4, NAGK, NSD2, PTPRJ, OLFML2A, RHOB, GGT1, SCNN1A, ANLN, NLRP1, AURKB, CENPW, PLAC8, PSRC1, NCAPG, PTTG1, RRAD, PDE4DIP, TGFBI, TMEM8B, RFC3, MTERF2, CENPA, SPTY2D1, NCAPH, BUB1B, CDC7, ARAP3, INCENP, SMPDL3A, PTTG2, DACT3, TSPAN4, CALCOCO1, MMS22L, CCND1, DHRS2, HELLS, KIF4A, JMJD6, ZNF273, CHRNA5, DLGAP5, IFITM1, KANK2, SKA3, ZNF417, BRSK1, CTSC, ATF3, NEK11, COL5A1, DEDD2, PIMREG, RTN4RL1, SEC24A, NFE2, LRRC8D, RRM2, BUB1, ODF2, INHBE, ID1, CIP2A, ACAT2, OASL, EPOR, SPC25, KIF20A, ENC1, ALDH1A3, PER3, FANCI, UBE2C, PPM1K, NMU, CAV1, CENPF, SEMA3B, VASH1, GCKR, FOXO4, LOX, BARD1, KLK8, EXOSC9, CHAF1B, GPANK1, CENPU, CDC20, NR2F2, DCAF8, HASPIN, HBP1, UBE2B, NUF2, GINS2, CLN6, ARFGAP1, KRT8, SLC41A2, MIB2, SAFB2, MKI67, NPRL2, PLK1, PPP1R11, IFITM3, CDCA8, SPC24, BET1L, DEPDC1, KIF14
Column: 12906_2018_2385_MOESM3_ESM.xls-pantherGeneList_protein_binding-Unnamed_1

Genes (6): KIF14, CDCA8, BUB1B, CENPE, PLK1, AURKB
Column: 12906_2018_2385_MOESM3_ESM.xls-pantherGeneList_spindle_midzone-Unnamed_1

Genes (11): CENPE, CENPF, PSRC1, PLK1, ASPM, CDCA8, AURKB, KIF4A, KIF14, KIF20A, INCENP
Column: 12906_2018_2385_MOESM3_ESM.xls-pantherGeneList_midbody_txt-Unnamed_1

Genes (10): ASPM, ODF2, PLK1, AURKB, SACK1D, PSRC1, DLGAP5, CDC20, CENPF, CKAP2L
Column: 12906_2018_2385_MOESM3_ESM.xls-pantherGeneList_spindle_pole_tx-Unnamed_1

Genes (21): CENPU, CENPI, CENPF, BUB1, CDC20, ZWINT, NUF2, KNL1, SPC25, UBE2C, PLK1, CENPE, PPP2R5B, INCENP, BUB1B, AURKB, SPC24, CENPA, CDCA8, SKA1, NDC80
Column: 12906_2018_2385_MOESM4_ESM.xls-Identifieres-Supplementary_Table_S4-2_Genes_overrepresented_by_REACTOME_analysis
Caption: expression following AbE treatment, and then performed Venn diagram analysis. Of the examined genes, 39**4**  Table S4–1. Overrepresentation test using REACTOME. Table S4–2. Genes overrepresented by REACTOME analysis. (XLS 31 kb)

Paper: PMC6280349
